Gene lists read by software from the paper's tables and supplementary files (Rummagene). Names were converted to human gene symbols, whatever the organism studied; row order is not kept.

Genes (11): ABHD1 AGBL5 CGREF1 EMILIN1 KHK MAPRE3 OST4 PREB PRR30 TCF23 TMEM214
Column: sciadv.ade2780_sm.pdf-78-Unnamed_1

Paper: PMC10816704
